Source: Rummagene, which extracts columns of genes from supplementary tables. Genes are given as human symbols even where the study used another organism, and not in the table's order.

Genes (427): AACS, CREM, DCTD, GPX6, RAC2, SMG6, RALGDS, PTEN, PFN2, PDE8A, PLCD3, TNFRSF13C, PRPS1, TNFSF13B, DGKB, PRKAR1B, RAP1B, FRS2, HPSE, CYP27A1, CBR3, UPP1, FZD4, TRAF5, SGMS2, PPP2R1B, HLA-DRA, VEGFA, ERBB3, SRC, PLD1, AGXT2, GLUD2, HLA-DMB, GAPDH, MMP14, RND1, CTSF, AVPR1B, ISG15, SEMA3B, RIGI, ACO1, UGT2B28, TPM4, PFKFB3, CCL28, SESN1, JAG1, NT5C2, INHBC, RPE, GCLM, HLA-DPA1, ITGB3, ADCY7, PISD, PDPK1, SMPD2, PRKCB, NT5E, SCO2, ADCY1, IL3RA, IL4I1, ENTPD8, GSN, ID1, MINPP1, CDIPT, HOMER3, ILK, DUSP9, MTM1, PLCH1, ATP6AP1, ACSS1, PLCB2, ATG9A, PRKAA1, BLVRA, TRAF1, RASGRP1, WIF1, ENTPD1, PRLR, PCK2, MAGI1, PDE4C, IDH1, GPT2, GSTO2, NOTCH3, UGT8, CYP46A1, HPRT1, STRADA, SERPINF1, TP53, GATM, GART, NFATC1, IL1B, NOS2, JAG2, ENTPD6, CD74, MEF2A, G6PD, LIF, HLA-DPB1, ALDH1L2, TAP1, AVPR2, ITGA11, PTGS2, ALAS1, DNMT1, CTTN, TNFRSF10A, HBEGF, RPEL1, PIPOX, TLN2, ADK, CAB39L, RGS2, TAPBP, NTRK1, ST3GAL6, DLL4, ITGB4, PARD6G, SDC1, SOCS1, PDSS1, LIMK2, PAK4, SMO, LRP5, FZD6, SEC31A, HK3, FOSL1, TNNI3, LEP, HCST, STAR, CD22, IL12RB2, PANK2, ST8SIA1, RBPJ, ISYNA1, MRC2, DLL3, MYL12B, PDE8B, GAS6, PLD4, PLXNA3, ASNS, SLC3A2, PIP4K2C, WNT11, PARVB, PMAIP1, TIGAR, HSPA6, CCND3, CFD, IDH3A, INPP4B, ALDOC, NUMB, STAT5A, CTPS2, DAPP1, IRAK1, CRLS1, FGF22, FLT1, AK4, ARHGEF7, HSPA1A, CAMK1, WNT5B, CD19, RCAN1, NOTUM, WNT2B, IRAG1, TPM2, ROBO3, HLA-B, RAP1A, B3GALNT1, GSTM1, WNT3, ANPEP, C3, PCCA, MLKL, HMGCL, NOS3, NOD1, ABAT, BCR, UNC5B, DMGDH, AMDHD2, NT5C3A, IL13RA1, NOTCH2, STAT4, AGER, PANK1, CACNA1H, KCNQ1, SH3GLB1, CACNA1A, IL4R, AHCYL2, KYAT1, PDE6B, MAGI2, SLC7A5, IL7R, XIAP, DIAPH1, DUSP8, PKN2, TGFB3, LPIN1, LEF1, DTX4, DDIT3, GSTM2, CCL5, PPARD, LAMA5, DTX1, RALB, NME6, NFATC2, LFNG, ADI1, HSPA1B, FGF9, AKT1S1, HSD17B7, BCL2, HEPH, CACNA1G, GRIN1, CYP1A2, SLC40A1, PFKFB4, DIAPH2, PDGFA, HLA-DRB1, GGT1, POLD2, BCL2L1, GRK5, ITPKA, UPRT, GSPT2, PORCN, DUSP6, SEC24B, TKFC, MRAS, CCR4, LIPE, DOCK4, SOCS2, PRKCD, IL15RA, RAPGEF6, SRD5A1, KYNU, CD3D, HMOX1, GBGT1, RSAD2, ITGA6, PPP2R3B, PDE7B, MMP9, TNFSF10, NECTIN1, SEMA3G, ALDH1A3, CCR10, AADAT, CERS1, PTPRC, COL4A5, FUT7, BCL2L11, CREB3L2, IMPA1, NAE1, BPGM, APP, MAPK9, ANGPT1, ITGAL, TBXAS1, NFE2L2, CALM3, PLXNB3, HLA-DQB1, PRXL2B, IL18RAP, DNM2, ST3GAL5, KRIT1, PNPLA3, BAX, EPHB3, SEC13, ERN1, GRIN2D, VMP1, PTDSS2, INHBA, FGF6, ITPA, GLUD1, PGAM5, HLA-DMA, POLR2E, RELA, FCER2, NUP62, AMD1, NADK2, ADCY9, WASF2, FDPS, IDH2, PPP2R3C, CSF3, EGR1, CTSG, IL20RB, RASGRP4, PIK3CG, NUDT12, HPGDS, AXL, ASL, DNMT3A, WNT9B, HGF, SREBF1, CXCL2, FGFR1, PPCS, MTHFD1L, TOB1, SARDH, GPX7, SEMA3F, GADD45A, AMT, THBS2, MYLK, ARAP3, NPR1, PPP2R5E, SRR, F2RL1, PLXNA1, PRKAR1A, COL9A3, PGD, ITPR3, MYL9, IL18R1, PABPC1L, AK9, PDE6A, DLL1, PIK3R5, INHBE, GRIN2A, PARD3, ITGAX, MGLL, PFKM, SH2B3, ITGAM, SGK3, ENO1, GPT, NME3, TBC1D1, RGL2, GK, OGDH, IKBKG, MYL6B, RBKS, BOC, CD44, CAB39, BUB1B-PAK6, IFNAR2, DGKQ, RPS6KA5, PDE2A, FBXO43, VAV3, LIPF, PLXNB1, PLCE1, HES1, HOMER2, BTK, ALOX15, EFNB2, ROBO1, ATG13, NUP54
Column: 40364_2023_464_MOESM4_ESM.xlsx-Table_S5-Table_S5_The_results_of_global_signal_transduction_network_analysis
Caption: **1**  Additional file 4: Table S1. Patient characteristics. Table S2. The information of primers. Table S3. The results of GO analyses. Table S4. The results of KEGG analysis. Table S5. The results of global signal transduction network analysis. Table S6. The univariate and multivariate analysis of AML clinical factors and ALKBH5 expression. Table S7. The univariate and multivariate analysis of AML clinical factors and ITPA expression

Paper: PMC10007764
